Paper: PMC9701216
Gene lists read by software from the paper's tables and supplementary files (Rummagene). Names were converted to human gene symbols, whatever the organism studied; row order is not kept.

Column: 41467_2022_34871_MOESM1_ESM.pdf-9-PtenPC
Caption: To assess ARID**1**  Supplementary Information
Genes (5): ARID1B, ACTL6B, ARID1A, SMARCC1, SMARCA4

Column: 41467_2022_34871_MOESM4_ESM.xlsx-Fig_3e-Unnamed_1
Genes (11): CXCL1, CXCL2, CCND1, IL18, CCL2, XIAP, ARID1A, BCL2, CCL5, CXCL3, CXCL5
